Paper: PMC2597730
Gene lists read by software from the paper's tables and supplementary files (Rummagene). Names were converted to human gene symbols, whatever the organism studied; row order is not kept.

Column: ijbsv05p0001.nxml--Gene_Symbol
Caption: collected from the UCSC Genome Browser's RefFlat table (The UCSC genome browser database: update **2**)  Overlapping genes between BP1 ChIP-on-chip data and the microarray resultsADAM21CASQ1CBR1CCL4CSF2RBHPSE2HTR1BIL2RAITGA9LAPTM5LGALS13LSM7MMP27OR1A1PTPRESELETAC3VEGFA
Genes (18): ADAM21, CASQ1, CBR1, CCL4, CSF2RB, HPSE2, HTR1B, IL2RA, ITGA9, LAPTM5, LGALS13, LSM7, MMP27, OR1A1, PTPRE, SELE, TAC3, VEGFA
